Source: Rummagene, which extracts columns of genes from supplementary tables. Genes are given as human symbols even where the study used another organism, and not in the table's order.

Genes (17): IGFBP4 MMP2 CXCL10 PLAT CXCL8 IL23A IL10 NFKB1 IGF1 EGF IL6 EGFR CCL2 HGF CCL3 CCL5 IL12A
Column: 12974_2025_3607_MOESM2_ESM.pdf-12-Gen

Paper: PMC12781401
